Gene lists read by software from the paper's tables and supplementary files (Rummagene). Names were converted to human gene symbols, whatever the organism studied; row order is not kept.

Genes (323): ABCA12, ABHD18, ACOX3, ADAM8, ADD2, ADGRA3, ADGRB2, ADGRL3, AFAP1, AFG3L2, AKAP12, AKAP17A, ALKBH3, AMBRA1, AMIGO2, ANKRD12, AOC1, APBB2, API5, APLP1, AQP3, ARHGAP1, ARHGEF3, ARL14EP, ARRDC3, ARSI, ATG13, ATP1A3, ATP6V1D, ATP8A1, AURKA, AXL, B4GALNT1, BCAS4, BCAT1, BOD1L1, CALB1, CALCRL, CAMK2N1, CAPRIN1, CBR3, CCN1, CCN2, CCNO, CD59, CDH2, CDKN2D, CEBPD, CELF1, CENPU, CEP192, CEP44, CFH, CHMP1B, COL18A1, COL22A1, CPT1A, CRYBG2, CSF3, CSMD2, CSTF1, CSTPP1, CXCL14, CYB5R1, CYP27B1, DDO, DENND5B, DHRS2, DHX29, DIP2A, DISP3, DOC2A, DSG1, DUSP10, EDN1, EIF3M, EMB, ENOSF1, EPHA3, EPHA4, EPHB3, EXT2, F2R, FADS1, FAM174A, FBN2, FBXO5, FGFR4, FLOT1, FSD1, FST, FZD1, GAB1, GALC, GAS2L3, GATM, GDPD2, GLB1L2, GNPDA2, GPBP1, GPC4, GPHN, GPR63, GPX2, GPX3, GPX8, GRPEL1, GUF1, HCLS1, HMGB2, HMGB3, HOMER1, HPGD, HSD11B1, HSD17B12, HSD17B2, HSPA4L, HSPB1, IGFBP2, IL1R2, IL6ST, INSR, ITGB2, IVL, KCNJ15, KHDRBS3, KIAA0232, KIF18A, KLK10, KLK5, KLK7, KRT1, KRT34, KRT6A, KRT6B, KRT6C, KRT75, LAP3, LAPTM5, LCE3D, LDHC, LDLRAD3, LEF1, LIAS, LIFR, LPIN2, LRP11, LYPD3, LYSMD3, MADD, MAML2, MAP3K1, MED28, METTL22, MFSD8, MIER3, MIMS1, MME, MMP3, MN1, MOCS2, MPP2, MREG, MRFAP1, MRGPRX3, MROH6, MT1M, MTG2, MTHFD2L, MTREX, MXD3, MYBL2, MYL12B, NCKAP5L, NDRG2, NDUFS4, NEIL3, NEMP2, NFATC2, NFATC4, NIPAL4, NMRK1, NOTCH3, NRIP3, NUP160, NUSAP1, OGDHL, OXCT1, P2RY1, PACRGL, PACSIN3, PALS1, PARP8, PCSK1N, PDE4D, PDE8B, PDP1, PDS5A, PEDS1, PELO, PEX16, PI3, PLK2, PLK4, PLPP1, PNLIPRP3, POLH, PPDPF, PPP1R26, PPP2R2B, PREX1, PRIMPOL, PRMT2, PROSER2, PRR5L, PRSS12, PRXL2A, PSCA, PSMG2, PTGER4, PTPN1, PTPN2, PTPRB, PTX3, RAB12, RAB28, RAE1, RALGPS1, RBMS3, RCN1, RFC1, RGS17, RGS19, RHCG, RNF128, RNMT, RPL9, RRAD, RTKN2, RTN1, S100A3, SAMD5, SBSN, SCLT1, SEH1L, SEL1L3, SEPSECS, SERINC5, SFR1, SGCE, SH2D2A, SHANK2, SIPA1L2, SLC10A6, SLC25A23, SLC25A4, SLC29A2, SLC30A9, SLC35C1, SLC38A9, SLC7A5, SLIT3, SLPI, SMCHD1, SMOC2, SMPD1, SNCA, SNTA1, SNX18, SOCS2, SPIRE1, SPRR1A, SPRR1B, SPRR2D, SSBP2, STON2, STRA6, SYNPO, TADA2B, TAOK3, TAPT1, TBC1D14, TBC1D19, TBKBP1, TCFL5, TET1, TGM1, TIMP1, TMEM154, TMEM200A, TMEM33, TMEM63C, TPX2, TREX1, TRIM2, TTC17, TUBA4A, UBE2C, UBE2K, UGDH, UGT8, UQCC1, USP25, UTRN, VAPA, WDR1, WNT3A, WNT9A, YES1, ZCCHC4, ZNF287, ZNF408, ZNF430, ZNF431, ZNF442, ZNF468, ZNF518B, ZNF680, ZNF750, ZNF766, ZNF845, ZNF875, ZSWIM1
Column: mmc3.xlsx-unique_DEG_Green-Gene_names
Caption: of these four subpopulations, we generated a list of unique-DEGs specific to each subpopulation (**Table S2**)  Table S2. Lists of unique-DEGs specific to ‘Orange’, ‘Green’, and ‘Red’ subpopulations, related to Figure 4

Genes (121): ABCA6, ABI3BP, ACSF2, ADCY6, ALDH1A3, ALPK1, ANGPT1, ANKH, AP1AR, ARHGEF9, ASF1B, ATP9A, BIRC3, C6orf58, CAMK2D, CAMSAP1, CCDC8, CCL20, CCNG2, CLGN, CMBL, CNTN1, COL8A1, CPA4, CRISP3, CRNN, CTSH, CXCL1, DMBT1, DPYSL3, DUOX1, ECM1, EPN3, EXOC6, FBN1, FDCSP, FGF14, FKBP10, FXYD3, GDA, GPR158, GPRC5B, GSTM3, H3C15, HENMT1, HMGCS1, HOMER2, HS6ST2, HSPA2, ICE1, IDH2, IL17RE, IL1B, IL32, IL33, IL36RN, LAMTOR3, LHX6, LIMCH1, LIMD2, LLGL2, LOXL1, MAL, MAMDC2, MARCKSL1, MARVELD3, MMP10, MMP9, MPZL2, MYO5B, NME4, NNMT, NTN4, OTULIN, OVCH2, P2RY2, PAPSS1, PBDC1, PDE1C, PDE5A, PIK3R1, PLCB4, PLTP, PPBP, PRDM8, PROM2, PRR16, PTAFR, PTK7, PVR, PXYLP1, QPCT, QRFPR, RAB15, RIMS3, S100A14, S100A9, SCNN1G, SDCBP2, SGMS2, SLC13A3, SLC27A2, SLC6A11, SLC7A2, SMOC1, SPRR3, SULT1B1, SYDE1, TGFA, THBS1, TLR4, TMPRSS4, VANGL2, VIM, VWA1, XG, ZEB2, ZNF28, ZNF300, ZNF622, ZXDB
Column: mmc3.xlsx-unique_DEG_Orange-Gene_names

Genes (528): ABCB1, ABCG2, ABLIM3, ABRACL, ACACB, ACADS, ACKR3, ACOT11, ACP2, ACP5, ACSL1, ACSL5, ADAM23, ADAMTS3, ADD3, ADGRF1, ADGRL2, AFF1, AGBL2, AGMAT, AGO4, AGR2, AIF1L, AIFM2, AJAP1, ALDH5A1, ALPG, ALPP, AMPD3, ANKRD6, ANXA6, AOPEP, AOX1, APLN, APOL1, APOL3, ARFGEF3, ARHGAP10, ARHGAP26, ARHGAP31, ARK2C, ASAP3, ATP8A2, ATP8B1, ATPSCKMT, ATRN, AVL9, AVPI1, AZGP1, B4GALNT3, B4GALT4, BACE2, BCHE, BCL2L1, BLMH, BMAL1, BPIFB2, BRD9, C11orf58, C14orf132, C1GALT1, C1QTNF1, C1orf115, C1orf210, C4orf36, CADM1, CARD6, CASD1, CASP10, CAVIN2, CCDC126, CCDC3, CCDC9B, CCN3, CCN6, CCT5, CD151, CD47, CD81, CDH13, CDH4, CDIN1, CDK5RAP2, CDKL2, CDKN1C, CDS1, CDS2, CDYL2, CERKL, CERS4, CHID1, CHPF, CISD2, CLCA2, COCH, COL6A1, COQ2, CORO1A, CPE, CPNE1, CPNE7, CPPED1, CSRNP3, CTNNBIP1, CTR9, CTSC, CTSD, CX3CL1, CYP1A1, CYP2J2, CYP4V2, CYP7B1, CYYR1, DACT2, DAP, DBN1, DCK, DDX31, DENND5A, DENND6B, DGKQ, DKK1, DKK3, DNER, DUSP4, DYNC2LI1, DZANK1, ECHDC2, EDARADD, EGFL7, EHF, EHHADH, EIF4A2, ELOVL6, ENPP1, EP300, EPB41L4B, EPS8, ERBB2, ERGIC1, ESM1, EVA1C, EXOC3, FAAH, FADS3, FAM171A1, FAM171B, FAM181B, FAM20C, FAM229B, FARP1, FASTKD3, FAXC, FBXL19, FGD1, FGF5, FGFBP1, FGFR3, FHIP1A, FHIP1B, FN1, FREM2, FRK, FSIP1, FUCA1, GAD1, GAK, GALNT3, GATD1, GCH1, GCNT1, GFPT2, GGCT, GGT5, GHDC, GHR, GIMAP2, GJB2, GJB6, GLRB, GNPDA1, GPNMB, GPRASP2, GPRC5A, GRAMD1B, GRB10, GRK3, GSR, GTF2H1, GTF2IRD1, GULP1, H3C13, H6PD, HACD4, HADH, HDAC4, HDAC9, HERC3, HERC6, HFE, HMCN1, HOOK1, HOXA1, HOXD13, HPS5, HPSE, HRAS, HSPB8, HTATIP2, ICA1L, IFFO1, IGFBP4, IL12RB2, IL7, IPO7, IQCE, IRS1, IRX2, IRX4, ITGA4, ITGB8, ITPRIP, JPH2, KCNMA1, KCNQ3, KDM7A, KIAA1549L, KIZ, KLF8, KLHL22, KLHL26, KRCC1, KREMEN1, KRT13, KRT4, KRT7, LAMA4, LAYN, LCORL, LCP1, LDHA, LFNG, LGALS1, LGR6, LMBRD2, LPXN, LRG1, LRRC34, LRRCC1, LTB, LYPD6, MAGEE1, MANEA, MAP3K10, MAP3K7CL, MAPK1, MATN2, MBNL3, MCOLN2, MED10, MEIS2, MFSD6, MISO1, MOB2, MOXD1, MPDU1, MRPL23, MRPL36, MRPL50, MSLN, MTMR11, MTMR3, MTRR, MUC5B, MXD1, MYADM, MYEOV, N4BP2, NCOA1, NDUFS6, NEDD9, NEK1, NEK6, NEURL1, NFIC, NHP2, NID1, NIPAL2, NOL4L, NRN1, NRP2, NUDT1, NUDT9, NUP214, NUP98, NUPR1, OBSL1, ODAD2, OPHN1, OSBPL5, PALLD, PAPSS2, PAQR3, PARVA, PARVB, PATZ1, PBX1, PCBD2, PCDH1, PCDH18, PCGF3, PDE6D, PDGFA, PDLIM3, PDLIM4, PDLIM5, PGAP2, PGAP6, PGR, PHETA2, PHLDA2, PI4K2B, PI4KA, PIGL, PIK3C2B, PITPNC1, PITPNM3, PKN1, PLA2G12A, PLA2G4A, PLAAT4, PLBD1, PLEKHA4, PLEKHA7, PLEKHH2, PLEKHO1, PLPPR5, PMEPA1, PNPLA2, PODXL, PODXL2, POLR2L, POPDC3, PPA2, PPM1F, PPM1K, PPP1R14C, PPP1R3C, PRMT3, PROS1, PRRG4, PRSS23, PRUNE2, PSMA1, PSMB7, PSMD13, PTDSS2, PTGES, PTGS1, PTGS2, PTHLH, PTPN13, PTPRJ, PTPRN2, PTPRO, PTPRU, PWWP3B, PYGO1, RAB25, RAB3IL1, RAD23B, RALGAPA2, RAP1GDS1, RAPGEF1, RAPGEF4, RAPGEFL1, RASSF6, RAVER2, RBM24, RBM47, RELL2, REPIN1, RFLNB, RIMS1, RINL, RLBP1, RPL27A, RPLP2, RPS13, RRAS2, RUFY3, RUNDC3B, RUNX3, S1PR1, SAMSN1, SATB1, SCARB2, SCNN1A, SEC14L2, SEC23B, SELENOM, SEMA4A, SEMA4F, SERPINI1, SH3BP2, SH3RF3, SHOX2, SHROOM2, SLC12A7, SLC19A3, SLC22A3, SLC22A4, SLC25A22, SLC35A4, SLC35F3, SLC37A1, SLC38A5, SLC40A1, SLC4A4, SLC52A3, SLC9B2, SLFN11, SNPH, SNX29, SORCS2, SORT1, SOX2, SPTY2D1, SRD5A1, ST3GAL1, STEAP2, STK35, SWAP70, SWI5, SYK, SYT12, TAF7, TALDO1, TANGO2, TBX1, TBX2, TCP11L1, TEAD1, TEAD2, TENM3, TENM4, TENT5B, TEX10, TFPI, TGFBI, TGFBR1, THSD7B, TIGD2, TIMM10B, TIMP3, TLNRD1, TLR2, TMEM106B, TMEM117, TMEM25, TMEM52, TMEM74, TMEM87B, TMEM98, TMTC1, TMX4, TNFSF18, TNIP1, TNNT1, TNS4, TP53I11, TPP1, TPST2, TRIM7, TRMO, TRNP1, TRPC1, TSC22D1, TSPAN1, TSPAN13, TSPAN4, TSPAN5, TSSC4, TTC1, TTC22, TTLL11, TTLL7, TTYH3, TUBB6, TXN, TXNRD2, TYMP, TYRO3, UAP1L1, UBE2D3, UBXN8, UEVLD, ULK2, URM1, USO1, USP47, VEPH1, VIPR1, VPS16, WDR38, WFS1, WIPF1, WIPF3, WNT10A, WTIP, XTBD1, XYLT1, YWHAH, ZBTB43, ZNF195, ZNF362, ZNF385B, ZNF501, ZNF503, ZNF558, ZNF577, ZNF607, ZNF675, ZNF708, ZNF91, ZNRF2, ZNRF3, ZPLD1
Column: mmc3.xlsx-unique_DEG_red-Gene_names

Paper: PMC9114525
